Paper: PMC4002241
Gene lists read by software from the paper's tables and supplementary files (Rummagene). Names were converted to human gene symbols, whatever the organism studied; row order is not kept.

Column: PHY2-2-e00261.pdf-2-Unnamed_0
Genes (21): MMP9 RUNX1 CDH5 GAPDH EPAS1 SMAD2 ERG GATA2 ID2 NOS3 HIF1A FOSL1 SMAD1 TAL1 FOXM1 GATA1 SMAD3 FOXH1 ID1 HHEX HEY1
